Paper: PMC3595104
Source: Rummagene, which extracts columns of genes from supplementary tables. Genes are given as human symbols even where the study used another organism, and not in the table's order.

Column: nihms447490.nxml--Case; nihms447490.pdf-3-Case
Caption: and control patient tissues used in this study are provided in Tables 1 and **2**  Control coronary artery tissues: clinical informationC1C2C3C4C5C6C7C8
Genes (6): C7, C4A, C2, C5, C6, C3
